Gene lists read by software from the paper's tables and supplementary files (Rummagene). Names were converted to human gene symbols, whatever the organism studied; row order is not kept.

Genes (105): BMP8B, IGFALS, MC4R, IGF1R, NKAIN1, GDF5, IGFBP5, PRLR, FASN, GHSR, PPP2R1A, MST1R, IGFBP1, IGFN1, SLC44A5, IGF2R, HGF, RFX6, CAPN2, STAT6, IGFLR1, HNF4A, VEGFB, CA8, SDR16C5, PLAG1, SLC38A1, GHRL, TG, IGFL1, BTG4, KCNIP4, SIRT1, GHR, GDF10, GTF3C5, DPP6, GRB10, MSTN, GHRHR, CARTPT, IGF2BP1, DGAT1, CAPN1, CCSER1, LEPR, IGF2, PKD2, DNMT3B, NPM1, IGFBP6, CAST, MAP3K5, ATP6V1B2, SDC1, NPC1, NCAPG, APOA2, GHRH, IGF2BP3, PROP1, CHD7, FABP3, SREBF1, IGFBP7, RALGDS, SH2B2, XKR4, AMPD1, POU1F1, ATM, UCP3, SNTG1, NUCB2, XYLT1, EGFR, IGFBP2, SIX3, LEP, PRDM16, ZBED6, FGF2, MTSS1, PCSK1, TOX, FAM110B, CAPN3, GAD1, NTNG1, MYF6, SPP1, NPY, INSIG1, GH1, MYF5, PEG10, NSMCE2, IGF2BP2, LHX4, IGFBPL1, DLK2, IGF1, WNT10B, IGFBP4, FOXA2
Column: pone.0172687.s047.xls-Geny_kandydujące_z_SNP-S47_Table_Identification_of_putative_SNPs_hits_of_liver_RNA-seq_data_on_110_potential_candidate_genes_from_bovine_QTL-db_in_Polish_Red_cattle; pone.0172687.s047.xls-Geny_kandydujące_z_SNP-Unnamed_9; pone.0172687.s047.xls-Geny_kandydujące_z_SNP-Unnamed_18; pone.0172687.s047.xls-Geny_kandydujące_z_SNP-Unnamed_27; pone.0172687.s047.xls-Geny_kandydujące_z_SNP-Unnamed_36; and 16 more
Caption: (S46 Table) was comprehensively investigated for each breed and ages of the young bulls (**S47**)  Identification of putative SNPs hits of liver RNA-seq data on 110 potential candidate genes from bovine QTL-db in Polish Red cattle.(XLS)  Click here for additional data file

Genes (8): P4HA2, IGFBP4, IGF2BP3, GHR, IQGAP2, IGF2R, CTNS, IGF2
Column: pone.0172687.s054.xlsx-PR_UNIQUE_19-24-Unnamed_1; pone.0172687.s053.xlsx-Sheet1-Unnamed_1
Caption: 3`flanking regions of 200 bp sequences at the SNP mutation site, is illustrated in **S54 Table**  Primer design details of nine breed-specific SNPs generated from the bovine liver RNA-seq experiment.(XLSX)  Click here for additional data file

Paper: PMC5325534
